Gene lists read by software from the paper's tables and supplementary files (Rummagene). Names were converted to human gene symbols, whatever the organism studied; row order is not kept.

Genes (12): CDH2, FOXC2, LAMA4, LAMB1, LAMC3, NOTCH1, NOTCH2, NOTCH3, SNAI1, SNAI2, TWIST1, ZEB1
Column: pone.0167782.s005.xlsx-Sheet1-Correlated_gene
Caption: correlates with higher activation of several EMT markers in tumors (Fig 3A and 3B, **S1 Table**)  Correlation coefficients between NRARP genes and related genes in TCGA dataset and another independent dataset, respectively.The First column is the annotated function of the NRARP partner gene. The second and the third column are partner genes and NRARP. The last two columns show the correlation coefficients in TCGA data and GSE64912.(XLSX)  Click here for additional data file

Paper: PMC5312965
